Paper: PMC13792195
Gene lists read by software from the paper's tables and supplementary files (Rummagene). Names were converted to human gene symbols, whatever the organism studied; row order is not kept.

Column: v1.xml-Table_1-Group
Genes (8): SLC22A7, SLCO1B3, SLC10A1, SLC47A1, ABCG2, SLC22A9, ABCB11, SLCO2B1

Column: v1.xml-Table_2-Group
Genes (7): ABCG2, ABCC4, SLCO1B3, ABCC3, SLCO2B1, SLC10A1, ABCB11

Column: v1.xml-Table_2-Transporter
Genes (10): SLC22A1, ABCG2, SLCO1B3, ABCC3, SLCO2B1, SLCO1B1, SLC10A1, ABCC4, ABCB11, ABCC2
